Source: Rummagene, which extracts columns of genes from supplementary tables. Genes are given as human symbols even where the study used another organism, and not in the table's order.

Genes (88): MTX2, AIP, MFN1, TIMM44, SLC25A13, TOMM20, HSPD1, TIMM17B, RHOT1, SLC25A27, TP53, TIMM8B, PMAIP1, TOMM34, HPRT1, SLC25A23, IMMP2L, TIMM23, TIMM22, BAK1, DNM1L, COX18, SLC25A17, SOD2, SLC25A37, MIPEP, NEFL, SLC25A24, DNAJC19, CPT2, TOMM40, TIMM10B, UCP1, SLC25A14, TSPO, GRPEL1, SLC25A30, STARD3, SLC25A1, SLC25A15, CPT1B, SLC25A10, TOMM70, SFN, OPA1, BID, SH3GLB1, UCP3, HSP90AA1, SLC25A31, UCP2, TIMM17A, COX10, SLC25A5, AIFM2, SLC25A25, BCL2L1, SLC25A3, UXT, GAPDH, SLC25A20, SLC25A19, BNIP3, SLC25A22, BCL2, LRPPRC, SLC25A21, TIMM50, TIMM8A, RHOT2, FIS1, TOMM40L, BBC3, RPL13A, TIMM9, SLC25A16, MFN2, SLC25A12, TOMM22, MSTO1, SOD1, IMMP1L, ACTB, TIMM10, SLC25A2, B2M, CDKN2A, SLC25A4
Column: 2040-2392-3-12-S2.xls-Sheet1-Unnamed_3
Caption: We used the RT**2**  Additional file 2Human Mitochondria RT2ProfilerTMPCR Array: Gene Table. Description of genes included in the array  Click here for file

Paper: PMC3528421
